Gene lists read by software from the paper's tables and supplementary files (Rummagene). Names were converted to human gene symbols, whatever the organism studied; row order is not kept.

Genes (10): CAMP, CCL2, CCL20, DEFB4A, IL1B, S100A8, S100A9, SPRR2A, SPRR2B, TNF
Column: 41467_2022_31935_MOESM4_ESM.xlsx-Fig_8-Unnamed_1

Paper: PMC9307837
